Gene lists read by software from the paper's tables and supplementary files (Rummagene). Names were converted to human gene symbols, whatever the organism studied; row order is not kept.

Genes (1970): AATF, ABL1, ABT1, ABTB1, ABTB3, ADNP, ADNP2, AEBP1, AEBP2, AFF1, AFF3, AFF4, AGAP3, AHCTF1, AHR, AIP, AIRE, AKAP17A, ALX1, ALX3, ALX4, ALYREF, ANKEF1, ANKRA2, ANKRD1, ANKRD10, ANKRD2, ANKRD22, ANKRD30A, ANKRD33, ANKRD42, ANKRD45, ANKRD49, ANKRD53, ANKRD54, ANKRD55, ANKRD6, ANKRD7, ANKS1A, ANKS3, ANKZF1, APBB1, APBB2, APC, APEX1, AR, ARHGAP35, ARID1A, ARID1B, ARID3A, ARID3B, ARID4A, ARID4B, ARID5B, ARNT, ARNT2, ARX, ASB1, ASB10, ASB11, ASB12, ASB15, ASB3, ASB4, ASB6, ASB8, ASB9, ASCC1, ASCC2, ASCC3, ASCL1, ASCL2, ASCL3, ASH1L, ASH2L, ASXL1, ATF1, ATF2, ATF3, ATF4, ATF5, ATF6, ATF6B, ATF7, ATF7IP, ATM, ATOH1, ATRX, BACH1, BACH2, BARD1, BARHL1, BARHL2, BARX1, BARX2, BATF, BATF3, BAZ1A, BAZ1B, BAZ2B, BBX, BCL11A, BCL11B, BCL3, BCL6, BCL6B, BCLAF1, BCOR, BDP1, BHLHA15, BHLHE40, BHLHE41, BIN1, BLZF1, BMAL1, BMAL2, BMI1, BNC1, BOLA1, BOLA2, BPTF, BRCA1, BRCA2, BRD1, BRD7, BRD8, BRDT, BRF1, BRIP1, BRPF1, BRPF3, BRWD1, BTAF1, BTF3, BTG1, BTG2, BUD31, BZW1, C1D, CALCOCO1, CAPN15, CARF, CASZ1, CAVIN1, CBFA2T2, CBFA2T3, CBFB, CBX3, CBX4, CBX6, CBX7, CBX8, CDC5L, CDX1, CDX2, CDX4, CEBPA, CEBPB, CEBPD, CEBPE, CEBPG, CEBPZ, CELF3, CENPB, CENPK, CERS2, CERS3, CERS4, CERS5, CHAF1A, CHD1, CHD2, CHD4, CHD5, CHD7, CHD8, CHURC1, CIC, CIITA, CITED1, CITED2, CITED4, CLASRP, CLOCK, CNBP, CNOT2, CNOT3, CNOT4, CNOT6, CNOT6L, CNOT7, CNOT8, CNTRL, COIL, COPS2, COPS5, CRABP2, CRAMP1, CREB1, CREB3, CREB3L1, CREB3L3, CREB3L4, CREB5, CREBBP, CREBL2, CREBZF, CREG1, CREM, CRTC1, CRX, CRY1, CSDC2, CSDE1, CSRP2, CSRP3, CTBP1, CTCF, CTCFL, CTDP1, CTDSPL, CTNNB1, CTNNBIP1, CTNNBL1, CTR9, CUX1, CUX2, CXXC1, DAB2, DACH1, DACH2, DAXX, DAZAP2, DBP, DCP1A, DDB1, DDB2, DDIT3, DDX20, DDX5, DDX54, DEAF1, DEDD, DEDD2, DEK, DENND4A, DHX38, DIDO1, DIP2C, DLX1, DLX2, DLX3, DLX4, DLX5, DLX6, DMAP1, DMBX1, DMRT1, DMRT2, DMRT3, DMRTA1, DMRTB1, DMRTC2, DMTF1, DNAJC2, DNMT1, DNMT3A, DNMT3L, DOT1L, DPF1, DPF2, DPF3, DR1, DRAP1, DTX1, DUX3, E2F1, E2F2, E2F3, E2F4, E2F5, E2F6, E2F8, E4F1, EAF1, EBF1, EBF2, EBF3, EBF4, ECD, EDF1, EED, EEF1A1, EGR1, EGR2, EGR3, EGR4, EHF, EHMT1, EHMT2, EIF2AK2, EIF5B, ELAVL2, ELF1, ELF2, ELF3, ELF4, ELF5, ELK1, ELK3, ELK4, ELL, ELL2, ELL3, ELOA, ELOA2, ELOB, ELOC, EMX1, EMX2, EN1, EN2, ENO1, EOMES, EP300, EP400, EPAS1, EPC1, ERCC2, ERCC3, ERCC6, ERCC8, ERF, ERG, ESPL1, ESR1, ESR2, ESRRA, ESRRB, ESRRG, ESX1, ETS1, ETS2, ETV1, ETV2, ETV3, ETV4, ETV5, ETV6, ETV7, EVX1, EWSR1, EYA2, EYA3, EYA4, EZH1, EZH2, FANK1, FBXL19, FBXO7, FCMR, FEV, FHL2, FHL5, FIGLA, FIZ1, FLI1, FMR1, FOS, FOSB, FOSL1, FOSL2, FOXA1, FOXA2, FOXA3, FOXB1, FOXC1, FOXC2, FOXD1, FOXD2, FOXD3, FOXD4, FOXD4L1, FOXD4L3, FOXD4L4, FOXE1, FOXE3, FOXF1, FOXF2, FOXG1, FOXH1, FOXI1, FOXJ1, FOXJ2, FOXJ3, FOXK2, FOXL1, FOXL2, FOXM1, FOXN1, FOXN2, FOXN3, FOXN4, FOXO1, FOXO3, FOXO4, FOXP1, FOXP2, FOXP3, FOXP4, FOXQ1, FOXS1, FUBP1, FUBP3, FUS, FXR1, FXR2, GABPA, GABPB2, GATA1, GATA2, GATA3, GATA4, GATA5, GATA6, GATAD1, GATAD2A, GATAD2B, GBX2, GCFC2, GCM1, GCM2, GFI1, GFI1B, GLI1, GLI2, GLI3, GLI4, GLIS1, GLIS2, GLIS3, GMEB1, GMEB2, GON4L, GRHL1, GSC, GSC2, GSX1, GSX2, GTF2A1, GTF2A1L, GTF2A2, GTF2B, GTF2E1, GTF2E2, GTF2F1, GTF2F2, GTF2H1, GTF2H2, GTF2H3, GTF2H4, GTF2I, GTF2IRD1, GTF3A, GTF3C1, GTF3C2, GTF3C3, GTF3C4, GTF3C5, GZF1, H1-0, H1-10, H1-2, H1-3, H1-4, H1-5, H1-6, H2BC11, H2BC15, H2BC21, H2BC3, H2BC4, H2BC5, H2BC6, H2BC8, H2BC9, HABP4, HAND1, HAND2, HAX1, HBP1, HCFC1, HCLS1, HDAC1, HDAC10, HDAC11, HDAC2, HDAC3, HDAC4, HDAC5, HDAC7, HDAC8, HDAC9, HDGF, HDX, HELZ, HELZ2, HES1, HES2, HES4, HES6, HES7, HESX1, HEXIM1, HEY1, HEY2, HEYL, HHEX, HIC1, HIC2, HIF1A, HIF1AN, HIF3A, HINFP, HIPK2, HIRA, HIVEP1, HIVEP2, HIVEP3, HLF, HLTF, HLX, HMBOX1, HMG20A, HMG20B, HMGA1, HMGA2, HMGB2, HMGB3, HMGB4, HMGN1, HMGN2, HMGN3, HMGN4, HMGN5, HMGXB3, HMGXB4, HMX1, HNF1A, HNF1B, HNF4A, HNF4G, HNRNPAB, HNRNPD, HNRNPK, HNRNPR, HNRNPUL1, HOMEZ, HOPX, HOXA1, HOXA10, HOXA11, HOXA13, HOXA2, HOXA3, HOXA4, HOXA5, HOXA6, HOXA7, HOXA9, HOXB1, HOXB13, HOXB2, HOXB3, HOXB4, HOXB5, HOXB6, HOXB7, HOXB8, HOXB9, HOXC10, HOXC11, HOXC12, HOXC13, HOXC4, HOXC5, HOXC6, HOXC8, HOXC9, HOXD1, HOXD10, HOXD11, HOXD12, HOXD13, HOXD3, HOXD4, HOXD8, HOXD9, HR, HSBP1, HSF1, HSF2, HSF2BP, HSF4, HSFX1, HSFY1, HTATIP2, HTATSF1, HTT, ID1, ID2, ID3, ID4, IFI16, IGHMBP2, IKBKB, IKBKG, IKZF1, IKZF2, IKZF3, ILF2, ILF3, ING1, ING2, ING3, ING4, ING5, INSM1, INSM2, INTS12, IRF1, IRF2, IRF2BP1, IRF3, IRF4, IRF5, IRF6, IRF7, IRF8, IRF9, IRX1, IRX2, IRX3, IRX4, IRX5, IRX6, ISL1, ISL2, IVNS1ABP, JADE1, JADE2, JADE3, JARID2, JAZF1, JDP2, JMJD1C, JMY, JRK, JUN, JUNB, JUND, KANK2, KAT2B, KAT5, KAT6A, KAT6B, KAT7, KCNIP3, KDM2A, KDM2B, KDM4A, KDM4B, KDM4C, KDM5A, KDM5B, KDM5C, KDM5D, KHDRBS1, KHDRBS2, KHSRP, KLF1, KLF10, KLF11, KLF12, KLF13, KLF14, KLF15, KLF16, KLF2, KLF3, KLF4, KLF5, KLF6, KLF7, KLF8, KLF9, KMT2A, KMT2B, KMT2C, KMT2D, KMT2E, KNTC1, KRABD3, KRABD4, L3MBTL1, L3MBTL2, L3MBTL3, L3MBTL4, LBX1, LCOR, LCORL, LDB1, LDB2, LEF1, LHX1, LHX2, LHX3, LHX4, LHX5, LHX6, LHX9, LIMD1, LIN28A, LMO1, LMO2, LMO3, LMO4, LMX1A, LMX1B, LRRFIP1, LYL1, LZTR1, LZTS1, MAF, MAF1, MAFA, MAFB, MAFF, MAFG, MAFK, MAML1, MAML3, MAP3K7CL, MATR3, MAX, MAZ, MBD1, MBD2, MBD3, MBD3L1, MCM2, MCM3, MCM4, MCM5, MCM6, MCM7, MCM8, MCM9, MDM4, MECOM, MECP2, MED1, MED12, MED13, MED14, MED15, MED16, MED17, MED20, MED21, MED23, MED26, MED27, MED30, MED31, MED4, MED6, MED7, MED8, MEF2A, MEF2B, MEF2C, MEF2D, MEIS1, MEIS2, MEIS3, MEN1, MEOX1, MEOX2, MIS18BP1, MITF, MIXL1, MKX, MLLT1, MLLT10, MLLT3, MLLT6, MLX, MLXIP, MLXIPL, MMS19, MNDA, MNT, MNX1, MPHOSPH8, MPLKIP, MRTFA, MRTFB, MSC, MSL3, MSX1, MSX2, MTA1, MTA2, MTA3, MTF1, MTF2, MXD1, MXD3, MXD4, MXI1, MYB, MYBBP1A, MYBL1, MYBL2, MYC, MYCBP, MYCL, MYCN, MYEF2, MYF5, MYF6, MYNN, MYOCD, MYOD1, MYOG, MYT1, MYT1L, MZF1, NAA15, NAB1, NAB2, NANOG, NANOGNB, NAP1L2, NAP1L3, NAP1L4, NCOA1, NCOA2, NCOA3, NCOA4, NCOA5, NCOA6, NCOR1, NCOR2, NDN, NEIL2, NELFA, NELFB, NELFCD, NELFE, NEUROD1, NEUROD2, NEUROD4, NEUROD6, NEUROG1, NEUROG2, NEUROG3, NFAT5, NFATC1, NFATC2, NFATC3, NFATC4, NFE2, NFE2L1, NFE2L2, NFE2L3, NFIA, NFIB, NFIC, NFIL3, NFIX, NFKB1, NFKB2, NFKBIA, NFKBIB, NFKBIL1, NFKBIZ, NFRKB, NFX1, NFXL1, NFYA, NFYB, NFYC, NHLH1, NHLH2, NIFK, NKD2, NKRF, NKX2-1, NKX2-2, NKX2-3, NKX2-5, NKX2-8, NKX3-1, NKX3-2, NKX6-1, NKX6-2, NKX6-3, NME2, NMI, NOCT, NONO, NOTCH2, NOTCH3, NOTCH4, NPAS1, NPAS2, NPAS3, NPM1, NPM2, NR0B1, NR0B2, NR1D1, NR1D2, NR1H2, NR1H3, NR1H4, NR1I2, NR1I3, NR2C1, NR2C2, NR2E1, NR2E3, NR2F1, NR2F2, NR2F6, NR3C1, NR3C2, NR4A1, NR4A2, NR4A3, NR5A1, NR5A2, NRBF2, NRF1, NRIP1, NRL, NSD1, NSD2, NSD3, NSMCE3, NUPR1, OLIG1, OLIG2, OLIG3, ONECUT1, ONECUT2, ORC2, OTX1, OTX2, OVOL1, OVOL2, PA2G4, PAPOLA, PAPOLB, PAPOLG, PARN, PARP1, PATZ1, PAWR, PAX1, PAX2, PAX3, PAX4, PAX5, PAX6, PAX7, PAX8, PAX9, PAXBP1, PBRM1, PBX1, PBX2, PBX3, PBX4, PBXIP1, PCBD1, PCBD2, PCGF2, PCGF6, PDCD11, PDLIM1, PDLIM4, PDX1, PEG3, PER1, PER2, PER3, PGBD1, PGR, PHB2, PHF1, PHF10, PHF12, PHF13, PHF14, PHF19, PHF2, PHF20, PHF21A, PHF21B, PHF23, PHF3, PHF5A, PHF6, PHF7, PHF8, PHOX2A, PHOX2B, PHTF1, PIAS1, PIAS2, PIAS3, PIAS4, PIR, PITX1, PITX2, PITX3, PKNOX1, PKNOX2, PLAG1, PLAGL1, PLAGL2, PLRG1, PML, PMS1, PNN, PNRC2, POGK, POLR1A, POLR1B, POLR1C, POLR1D, POLR1E, POLR1H, POLR2A, POLR2B, POLR2C, POLR2D, POLR2E, POLR2F, POLR2G, POLR2H, POLR2I, POLR2J, POLR2J2, POLR2K, POLR2L, POLR3A, POLR3B, POLR3C, POLR3D, POLR3E, POLR3F, POLR3H, POLR3K, POU1F1, POU2AF1, POU2F1, POU2F2, POU2F3, POU3F1, POU3F2, POU3F3, POU3F4, POU4F1, POU4F2, POU4F3, POU5F1, POU5F1B, POU5F2, POU6F1, POU6F2, PPAN, PPARA, PPARD, PPARG, PPARGC1A, PPARGC1B, PQBP1, PRDM1, PRDM10, PRDM12, PRDM13, PRDM14, PRDM16, PRDM2, PRDM4, PRDM5, PRDM6, PRDM7, PRDM8, PRDM9, PREB, PRICKLE3, PROP1, PROX1, PRP4K, PRRX1, PRRX2, PSIP1, PTF1A, PTMA, PTTG1, PURA, PWP1, PYGO1, PYGO2, RAD51, RAD51B, RAD54B, RAI1, RAI14, RARA, RARB, RARG, RAX, RAX2, RB1, RBAK, RBBP4, RBBP7, RBBP8NL, RBCK1, RBFOX2, RBL1, RBL2, RBM14, RBM15, RBM15B, RBM39, RBM7, RBMX, RBMXL2, RBPJ, RBPJL, RCOR2, REL, RELA, RELB, RERE, REST, REXO4, RFC1, RFX1, RFX2, RFX3, RFX4, RFX5, RFX6, RFX7, RFXANK, RFXAP, RGS14, RHOXF1, RHOXF2, RING1, RLF, RLIM, RNF14, RNF141, RNF19A, RNF2, RNF4, RNF6, RNPS1, RORA, RORB, RORC, RREB1, RSF1, RUNX1, RUNX1T1, RUNX2, RUNX3, RUVBL1, RUVBL2, RXRA, RXRB, RXRG, RYBP, SAFB, SAFB2, SALL1, SALL2, SALL3, SALL4, SAP18, SAP30, SAP30BP, SATB1, SATB2, SCAF1, SCAF8, SCAND1, SCMH1, SCML1, SCML2, SCRT1, SCRT2, SEC14L2, SERTAD1, SERTAD2, SERTAD3, SETBP1, SF1, SFMBT1, SFPQ, SFSWAP, SHOX, SHOX2, SHPRH, SIM1, SIM2, SIN3A, SIN3B, SIRT1, SIRT2, SIRT3, SIRT4, SIRT5, SIRT7, SIX1, SIX2, SIX3, SIX4, SIX5, SIX6, SKI, SKIL, SLA2, SLC2A4RG, SLF1, SMAD1, SMAD2, SMAD3, SMAD4, SMAD5, SMAD6, SMAD7, SMAD9, SMARCA1, SMARCA2, SMARCA4, SMARCA5, SMARCAD1, SMARCB1, SMARCC1, SMARCC2, SMARCD1, SMARCD2, SMARCD3, SMARCE1, SMURF2, SMYD1, SNAI1, SNAI2, SNAI3, SNAPC1, SNAPC2, SNAPC3, SNAPC4, SNAPC5, SND1, SNIP1, SNRNP27, SNRPB, SNRPD1, SNW1, SOWAHC, SOX1, SOX10, SOX11, SOX12, SOX13, SOX14, SOX15, SOX17, SOX2, SOX21, SOX3, SOX30, SOX4, SOX5, SOX6, SOX7, SOX8, SOX9, SP1, SP100, SP110, SP140, SP2, SP3, SP4, SP7, SP8, SPDEF, SPEN, SPI1, SPIB, SPIC, SPO11, SPOCD1, SPZ1, SRCAP, SREBF1, SREBF2, SRF, SRRM1, SRSF1, SRSF10, SRSF2, SRSF3, SRSF5, SRSF6, SRSF8, SRSF9, SRY, SS18L1, SSB, SSBP2, SSBP3, SSBP4, SSRP1, SSX1, SSX2, SSX3, SSX4, SSX5, ST18, STAT1, STAT2, STAT3, STAT4, STAT5A, STAT5B, STAT6, STON1-GTF2A1L, SUB1, SUFU, SUGP1, SUGP2, SUPT16H, SUPT3H, SUPT4H1, SUPT5H, SUPT6H, SUPT7L, SUV39H2, SUZ12, TADA2A, TADA3, TAF1, TAF10, TAF11, TAF12, TAF13, TAF15, TAF1A, TAF1B, TAF1C, TAF1L, TAF4, TAF4B, TAF5, TAF5L, TAF6, TAF6L, TAF7, TAF9, TAF9B, TAL1, TAL2, TARBP1, TARBP2, TARDBP, TAX1BP3, TBC1D22A, TBC1D2B, TBL1X, TBP, TBPL1, TBR1, TBX1, TBX10, TBX15, TBX18, TBX19, TBX2, TBX20, TBX21, TBX22, TBX3, TBX4, TBX5, TBX6, TBXT, TCEA1, TCEA2, TCEA3, TCEAL1, TCEANC, TCEANC2, TCERG1, TCF12, TCF15, TCF19, TCF20, TCF21, TCF3, TCF4, TCF7, TCF7L1, TCF7L2, TCFL5, TCOF1, TEAD1, TEAD2, TEAD3, TEAD4, TEF, TFAP2A, TFAP2B, TFAP2C, TFAP2D, TFAP2E, TFAP4, TFCP2, TFCP2L1, TFDP1, TFDP2, TFDP3, TFE3, TFEB, TFEC, TFPT, TGFB1I1, TGIF1, TGIF2, TGIF2LX, TGIF2LY, THAP7, THRA, THRAP3, THRB, TIAL1, TIGD4, TIMELESS, TLE1, TLE2, TLE3, TLE5, TLE6, TLX1, TLX2, TLX3, TMF1, TNFAIP3, TOB1, TOE1, TONSL, TOP2B, TOPORS, TOX, TOX2, TOX3, TOX4, TP53, TP53BP1, TP63, TP73, TRERF1, TRIB3, TRIM15, TRIM16, TRIM21, TRIM22, TRIM24, TRIM25, TRIM27, TRIM28, TRIM29, TRIM31, TRIM32, TRIM33, TRIM5, TRIP11, TRIP13, TRIP4, TRIP6, TRPS1, TRRAP, TSC22D1, TSC22D2, TSC22D3, TSC22D4, TSG101, TSHZ1, TSHZ2, TSHZ3, TTF2, TULP3, TULP4, TWIST1, TWIST2, UBE2K, UBN1, UBP1, UBTF, UIMC1, UPF1, URI1, USF1, USF2, UTF1, VAX1, VAX2, VCY, VDR, VENTX, VEZF1, VGLL1, VGLL2, VHL, VSX1, VSX2, WBP11, WDHD1, WT1, WWP1, WWTR1, XAB2, XBP1, XPC, XRCC3, XRCC5, XRCC6, YAF2, YBX1, YBX2, YBX3, YEATS2, YEATS4, YTHDC1, YY1, ZBTB1, ZBTB10, ZBTB11, ZBTB12, ZBTB14, ZBTB16, ZBTB17, ZBTB18, ZBTB2, ZBTB20, ZBTB21, ZBTB22, ZBTB24, ZBTB25, ZBTB26, ZBTB3, ZBTB32, ZBTB33, ZBTB34, ZBTB35, ZBTB37, ZBTB38, ZBTB39, ZBTB40, ZBTB43, ZBTB45, ZBTB46, ZBTB48, ZBTB5, ZBTB6, ZBTB7A, ZBTB7B, ZBTB8A, ZBTB9, ZC3H4, ZDHHC1, ZDHHC13, ZDHHC15, ZDHHC16, ZDHHC2, ZDHHC21, ZDHHC6, ZDHHC7, ZDHHC9, ZEB1, ZEB2, ZFHX2, ZFHX3, ZFP1, ZFP14, ZFP2, ZFP28, ZFP30, ZFP36, ZFP36L1, ZFP36L2, ZFP37, ZFP41, ZFP42, ZFP57, ZFP62, ZFP64, ZFP82, ZFP90, ZFP91, ZFPL1, ZFPM1, ZFPM2, ZFX, ZFY, ZHX1, ZHX2, ZHX3, ZIC1, ZIC2, ZIC3, ZIM2, ZIM3, ZKSCAN1, ZKSCAN3, ZKSCAN4, ZKSCAN5, ZKSCAN7, ZKSCAN8, ZMYM2, ZMYND11, ZNF10, ZNF100, ZNF101, ZNF107, ZNF112, ZNF114, ZNF117, ZNF12, ZNF121, ZNF124, ZNF132, ZNF133, ZNF134, ZNF135, ZNF136, ZNF138, ZNF14, ZNF140, ZNF141, ZNF142, ZNF143, ZNF146, ZNF148, ZNF154, ZNF155, ZNF157, ZNF16, ZNF160, ZNF165, ZNF169, ZNF17, ZNF174, ZNF175, ZNF177, ZNF18, ZNF180, ZNF182, ZNF184, ZNF189, ZNF19, ZNF195, ZNF197, ZNF2, ZNF20, ZNF200, ZNF202, ZNF205, ZNF207, ZNF208, ZNF211, ZNF212, ZNF213, ZNF214, ZNF215, ZNF217, ZNF219, ZNF22, ZNF221, ZNF222, ZNF223, ZNF224, ZNF225, ZNF226, ZNF227, ZNF229, ZNF23, ZNF230, ZNF232, ZNF234, ZNF235, ZNF236, ZNF239, ZNF24, ZNF248, ZNF25, ZNF250, ZNF251, ZNF253, ZNF254, ZNF256, ZNF257, ZNF26, ZNF263, ZNF264, ZNF266, ZNF267, ZNF268, ZNF273, ZNF274, ZNF275, ZNF276, ZNF277, ZNF280A, ZNF280B, ZNF281, ZNF282, ZNF283, ZNF285, ZNF286A, ZNF287, ZNF292, ZNF296, ZNF3, ZNF30, ZNF300, ZNF302, ZNF304, ZNF311, ZNF317, ZNF319, ZNF32, ZNF324, ZNF326, ZNF331, ZNF333, ZNF334, ZNF335, ZNF337, ZNF33A, ZNF33B, ZNF34, ZNF341, ZNF343, ZNF345, ZNF347, ZNF35, ZNF350, ZNF354A, ZNF354B, ZNF354C, ZNF358, ZNF366, ZNF37A, ZNF382, ZNF383, ZNF384, ZNF385A, ZNF394, ZNF395, ZNF396, ZNF397, ZNF398, ZNF404, ZNF407, ZNF408, ZNF41, ZNF410, ZNF416, ZNF417, ZNF418, ZNF419, ZNF420, ZNF423, ZNF426, ZNF429, ZNF43, ZNF430, ZNF431, ZNF432, ZNF433, ZNF436, ZNF439, ZNF44, ZNF440, ZNF441, ZNF442, ZNF443, ZNF444, ZNF445, ZNF446, ZNF449, ZNF45, ZNF451, ZNF454, ZNF460, ZNF461, ZNF462, ZNF467, ZNF469, ZNF471, ZNF473, ZNF479, ZNF48, ZNF480, ZNF483, ZNF486, ZNF488, ZNF490, ZNF491, ZNF493, ZNF496, ZNF500, ZNF501, ZNF502, ZNF507, ZNF510, ZNF512, ZNF512B, ZNF513, ZNF514, ZNF519, ZNF524, ZNF540, ZNF544, ZNF546, ZNF547, ZNF549, ZNF550, ZNF551, ZNF554, ZNF555, ZNF556, ZNF557, ZNF558, ZNF559, ZNF560, ZNF563, ZNF564, ZNF565, ZNF566, ZNF567, ZNF568, ZNF570, ZNF571, ZNF573, ZNF577, ZNF578, ZNF580, ZNF581, ZNF582, ZNF583, ZNF584, ZNF585A, ZNF585B, ZNF586, ZNF587, ZNF589, ZNF592, ZNF593, ZNF595, ZNF596, ZNF597, ZNF599, ZNF606, ZNF610, ZNF611, ZNF613, ZNF615, ZNF623, ZNF624, ZNF626, ZNF627, ZNF638, ZNF639, ZNF641, ZNF644, ZNF646, ZNF649, ZNF653, ZNF655, ZNF669, ZNF670, ZNF671, ZNF675, ZNF677, ZNF679, ZNF688, ZNF689, ZNF695, ZNF7, ZNF70, ZNF700, ZNF707, ZNF708, ZNF709, ZNF71, ZNF711, ZNF713, ZNF714, ZNF738, ZNF74, ZNF747, ZNF75A, ZNF75D, ZNF76, ZNF764, ZNF765, ZNF766, ZNF768, ZNF77, ZNF778, ZNF785, ZNF786, ZNF79, ZNF8, ZNF80, ZNF81, ZNF823, ZNF83, ZNF84, ZNF85, ZNF862, ZNF875, ZNF90, ZNF91, ZNF92, ZNF93, ZNFX1, ZNHIT3, ZRANB2, ZSCAN1, ZSCAN10, ZSCAN12, ZSCAN16, ZSCAN18, ZSCAN2, ZSCAN21, ZSCAN22, ZSCAN23, ZSCAN26, ZSCAN31, ZSCAN32, ZSCAN4, ZSCAN5A, ZSCAN9, ZSWIM4, ZZZ3
Column: 12859_2016_1349_MOESM2_ESM.xls-First_sheet-HGNC

Paper: PMC5109715 (part 2 of 2)
